Paper: PMC12512802 (part 2 of 2)
Gene lists read by software from the paper's tables and supplementary files (Rummagene). Names were converted to human gene symbols, whatever the organism studied; row order is not kept.

Column: 12916_2025_4402_MOESM1_ESM.xlsx-S11-Supplementary_Table_11
Genes (78): CFD, CD46, FBLN2, CA4, OSMR, CD55, ADAM12, ESAM, ITGBL1, CXCL8, ITGB1, C2, LAIR1, ACTN2, LGALS3BP, LEP, ROBO1, SERPINE2, HMGCL, ITGB2, SERPINA4, MYOM2, ICAM3, TNFRSF11A, PTPRF, GZMA, PZP, NID1, MRC1, LGMN, CXCL17, LGALS1, SCARF1, CST3, CILP, PTPRC, COL15A1, NFATC1, CSF2, CCL20, FSTL3, NECTIN1, SERPINE1, TNFRSF14, BDNF, CCL17, VEGFA, TGFB1, RLN2, NFATC3, PLAUR, TIMP1, STX5, BACH1, AHNAK, IL15, HMOX1, ALCAM, CSF1, FABP4, SERPINA3, CD48, CCL22, ARNT, ANGPTL2, CHMP6, CCL3, DAG1, SERPINF1, SORT1, ADH4, MFAP5, CCN2, SEMA7A, TSHB, CCL4, PDGFA, DPT

Column: 12916_2025_4402_MOESM1_ESM.xlsx-S12-Unnamed_7
Genes (1373): UBE2L6, CCN3, PTP4A3, CGREF1, IL18, PYDC1, KIF1C, SKAP2, PSAP, DGKA, PLAT, IL10RA, CCL13, WASF1, MAN2B2, PLTP, CD7, NRCAM, ASPN, FCAMR, PAXX, PRCP, SELENOP, GIT1, NFKB1, GAMT, PPP1R2, TSPAN1, FABP6, SBSN, IGFBP6, ADAM12, CD83, WFIKKN2, SIGLEC7, NPTX2, PI3, TGFBR1, SERPINA1, NFE2, CXCL1, SPON1, ADRA2A, TMEM132A, THBS4, GPR37, CYP24A1, SIRPB1, IL17RB, CFHR5, FABP9, MUC2, GAL, TNFRSF13B, SLURP1, PLA2G2A, IRAK4, CCL7, GPI, QPCT, SERPINB8, NFX1, CMC1, COL4A1, CSDE1, ENO3, CTF1, FGA, NEXN, BLNK, COMT, DLL4, ZBP1, B3GNT7, F2R, PPM1B, PAG1, SPINK4, MYL3, BNIP3L, LPP, TIMP3, HMCN2, IL1R2, PYY, SERPINA7, NUB1, PRKD2, CD248, MECR, NAGA, AHSG, MTDH, SERPINF1, CSF1, PTPRF, GM2A, APOBR, LONP1, SKIC2, ACTN2, CXCL5, HSPG2, TEF, DPP10, TGM2, IL21R, ELOB, CCL16, FUCA1, GBP6, CRELD1, PDZK1, TTR, PRSS27, SYAP1, NPTXR, SERPINE2, AGT, ACRV1, CACNA1H, TFPI, ADAM15, IGSF8, COMP, PGLYRP2, ATP6V1G2, OLFM4, PSTPIP2, PCBD1, KLK7, DCTD, LSP1, IGFBP7, SAMD9L, TPT1, RPA2, MRC1, RBPMS2, TCN1, GSTM4, M6PR, CFB, DAG1, PRR4, CCL23, IL10, IL17A, NPDC1, IGFBPL1, JCHAIN, YTHDF3, HYAL1, TREH, COMMD1, C2, LILRB4, ACADSB, SNX9, MRPL24, CSTB, NADK, ALPI, PDLIM7, METAP1D, SELE, SERPINA12, ERVV-1, LAMA4, TF, MSTN, COLEC12, AKAP12, VEGFD, TP53BP1, SFTPD, TCOF1, BDNF, NT5C3A, GIMAP7, PDAP1, LEP, STAT2, CNTNAP2, TTN, SDK2, CDH5, ENG, CXCL14, PTGES2, SHMT1, LBP, QSOX1, ECHDC3, TNFRSF11A, GALNT3, ANGPTL1, NT5C, ANG, IL17F, SERPINA5, CRISP3, KYNU, GAPDH, HEPH, IL13, NUDC, DAPP1, UHRF2, HSD11B1, MARS1, GASK1A, PSMG4, ENPP6, PRKAB1, NTRK2, PRDX3, IGSF9, UROD, BTD, PKLR, PON3, MFAP4, NCAM1, EPHA4, RBM19, GMFG, SERPING1, UPB1, KRT17, ADAMTSL5, LTO1, CEP112, TGFBI, CHIT1, C1QL2, FCRL2, CNST, ROR1, COL15A1, MNDA, CEMIP2, ARHGEF12, HS1BP3, EPHB4, NUDT15, SIGLEC10, TSNAX, IRAG2, POF1B, FCN1, DNAJC6, TLR4, FSTL1, CCL20, IL33, PRKG1, LILRA3, AXIN1, IL15RA, CST3, RILPL2, NPHS1, CFHR4, CCL4, CD200, FST, AMN, IL3RA, TLR1, SNX5, CEACAM21, CLIP2, MANSC4, RNASE3, C5, TFRC, NIT2, COL9A1, MYL4, TNN, APOL1, RNF31, NECTIN1, PADI2, REG1A, BABAM1, NBN, CSF3R, FCGR2A, SELP, TNFAIP8, SCGB2A2, IL18R1, RAP1A, CRYZL1, ICAM2, CLEC12A, NHLRC3, APOM, APLP1, GP1BB, CHEK2, CD79B, ANPEP, SHISA5, ANK2, TNFSF9, GAS6, LY6D, EIF4EBP1, EVI5, PRDX5, PM20D1, PTGDS, BHMT2, TOP2B, VAMP8, CLEC4C, GLRX, PGF, IGFBP2, SPARCL1, AHNAK, DLK1, GRK5, LAT, TGFA, NFATC3, RAB37, LAMP3, MPIG6B, SEMA7A, DAAM1, SIGLEC1, S100P, SGSH, CCL14, LGALS9, MMP15, SPINK8, PROC, THPO, ASS1, PRKAR1A, ITGB1, TBC1D5, MMP7, TNFRSF10C, CDH2, HRC, IFNG, FOXJ3, OSMR, ZP3, GC, CD200R1, RIPK4, KLRB1, CEACAM8, C8B, ADGRE2, DDX4, HSDL2, TGOLN2, CXCL17, OXCT1, TNC, DECR1, DPP7, PGR, ROBO4, F10, MMP10, REPS1, APOA2, CCL3, ESAM, C1orf116, IL6R, CA5A, ERMAP, F9, PALM3, BPIFB1, RBPMS, YOD1, PLA2G1B, CD300A, EIF4G1, PREB, CRTAC1, FBLN2, CFI, SPINT2, SCGN, BAG6, FHIP2A, BMP10, SHBG, NAGPA, CLEC5A, CD36, PRR5, GLO1, CHL1, AMBN, CTSD, GYS1, POSTN, PINLYP, CXCL12, MYO9B, UGDH, THBD, NXPE4, TNFSF13B, BRD3, DDC, PDE4D, GLRX5, RAB6A, FCRL1, MEGF10, SELL, CNDP1, FABP1, CD40, AMY2A, PNLIP, CCL26, UMOD, INPP5D, DIABLO, PTGR1, PACS2, GGACT, SERPIND1, NUDT10, ATP1B1, CASP2, SMOC2, VASP, LGALS3, C1R, GLOD4, LYVE1, CD72, CBX2, LY9, LATS1, C1QA, RNF5, CRELD2, ENOX2, ARHGAP45, APOD, FGF12, ZBTB17, CD244, CANT1, IRAK1, NME3, LILRB5, AKR7L, PRRT3, CTSZ, CLTA, ADD1, CHRDL1, PLXNB3, CNTN1, HRG, ACY3, SCARF1, ATP6V1G1, NFASC, SPON2, CD14, IL1RN, TNFRSF17, SIGLEC8, CD209, SNED1, GUSB, RABGAP1L, DKK3, WAS, ACHE, DOK2, THRAP3, VWF, TPK1, COL2A1, SCPEP1, EHD3, HMGCL, SLAMF7, IL20RA, CILP, ANKMY2, REG4, BAG4, DBN1, ATP5F1D, TP53I3, SOD1, LGMN, LIPF, SPESP1, PGA4, SCRG1, DDI2, SART1, PIK3AP1, ITIH1, VSIG10L, DDT, TYRO3, GH1, F13B, PRKCQ, SERPINI1, AKR1C4, RETN, IL15, OMD, ARNT, TOR1AIP1, CST6, BMPER, NOTCH1, ROBO1, SCGB1A1, CES1, ITGAL, IL7, CST1, VSIR, IL20, PLIN3, IGFBP3, PAPPA, CACYBP, IGHMBP2, SERPINA11, CCL5, BLMH, KHK, CPXM2, SUSD5, IL32, IL31RA, TMED10, MB, IGFBP1, RECK, GNPDA2, EXTL1, TRIM5, THSD1, DENR, GHR, ANXA4, USP8, OSM, ICAM3, CSF2, EPPK1, ITGA11, CPOX, FGFR4, NAA10, DNPH1, FGF19, EDAR, DIPK2B, MYBPC1, C1QTNF1, DNAJB2, RABEP1, DPT, NRP1, COQ7, PNLIPRP2, TIMM10, LRCH4, HMGCS1, ADA2, TREML1, PLXNB2, CD48, ITGA6, SLAMF1, HGF, CEP164, MLN, NRGN, SERPINA4, SAT1, ADGRG2, PROK1, TPR, F7, LAMP1, TFF2, ECI2, ART3, CFD, DENND2B, GGH, INHBB, MTPN, PLPBP, VASN, PPM1F, PRSS22, VCAM1, KIF22, NID1, BSG, HLA-E, CPQ, LILRA4, TNFSF13, RARRES2, VIT, PTPRC, F12, KLKB1, HS6ST2, SIL1, CDHR5, FKBP1B, APOB, SPRED2, TWF2, PDGFRB, COCH, FCRL3, LY75, KRT19, POMC, IGF2BP3, SDC4, GOPC, MYH9, F2, EGF, TPP1, STK11, PON1, ANGPTL3, GP1BA, ARB2A, EDNRB, IL2RA, REXO2, IL36R, TNNI3, BGLAP, CLSTN2, CRLF1, LRRC59, GIP, PTX3, MVK, PLA2G4A, APCS, DBH, PDCD6, ITGB6, NDUFA5, SLITRK1, CD163, EIF2S2, RAB11FIP3, EIF5A, HGFAC, CSF1R, MEGF11, FGFBP2, YY1, FOXO1, PF4, TRIM21, LDLR, CBS, IL22RA1, TOMM20, PHYKPL, PDGFA, FASLG, TLR3, MZB1, GP2, TNFRSF13C, HIP1, NFATC1, ENPEP, JAM3, PPIB, SMPD3, PLAUR, ITPR1, MET, CRKL, FDX1, L3HYPDH, CRIM1, IDO1, ADAMTS13, CEP43, IDS, GRAP2, TSLP, NECAP2, CD226, RNASE1, LRRN1, CXCL10, SORT1, AXL, TREM2, AFM, NGFR, ANXA1, IL5RA, PRELP, NFYA, MTR, SOD3, TPD52L2, LTBR, ITM2A, SCRIB, TRAF2, ENTPD6, CDH6, CXCL8, MSMB, RAB10, FCAR, VNN1, STX7, CHMP6, MEPE, SERPINC1, AMOT, ATP2B4, MFAP5, GDF2, CD6, FAM3C, F11, FETUB, TINAGL1, CPA1, PDGFRA, PILRB, CRHBP, USP47, DBNL, MILR1, CLEC1A, NPL, ICA1, APPL2, IL16, IFNGR1, PCDH17, CASP3, HSBP1, VASH1, PDIA3, IL12RB2, ERP29, ORM1, TNF, FRMD4B, KLK3, MARCO, DFFA, MEP1B, CPB1, IL4, SPRY2, LHPP, PPBP, SNCA, CA3, CORO1A, KITLG, RNASE4, SERPINF2, HADH, GBP2, SCGB3A1, RNASE6, ISM2, STX5, AAMDC, XG, DCTPP1, EFEMP1, RTKN2, CAT, ECM1, BCR, MAN1A2, CD3G, CCL28, MYH4, SELPLG, PSMG3, ENPP2, PPL, HPCAL1, IL12B, APOC1, SHD, ITGBL1, HSD17B3, CD55, SRPK2, PALLD, IL19, CEBPB, VIM, THOP1, ITIH4, ESM1, SEL1L, B4GALT1, CCL21, TSHB, MCAM, ARTN, CST7, CEBPA, EHBP1, CSPG4, NEB, IFNLR1, SFRP4, LILRA5, OSCAR, JUN, CCL11, AFAP1, RAB27B, FCRL6, ST6GAL1, SAA4, FUOM, SCG3, DHODH, PGD, LPA, SULT2A1, CR1, DMP1, ACE2, IL17C, ACP1, CTHRC1, IL2RB, FAP, NECTIN2, VEGFB, PSIP1, SERPINB5, FDX2, CTSL, CXCL3, RLN2, MMUT, TNFSF10, GOT1, TIMD4, COL6A3, EGLN1, TYMP, DNAJB8, CXCL6, STAB2, MELTF, TIA1, CLEC4D, FN1, PDZD2, CDH1, GZMA, NOS2, PNMA1, GMPR, LILRA6, FOLH1, PCDH1, ADH4, CLEC4G, CLEC4M, CD160, HK2, GADD45GIP1, YWHAQ, CNP, A1BG, PEPD, FIS1, LAIR1, XIAP, ADGRE5, BECN1, C3, LAP3, IGFL4, DCN, C1GALT1C1, TRAF3IP2, BNIP2, IL1B, ST13, CDH17, CELA2A, SCN4B, BANK1, CXCL9, HBZ, HEG1, SOST, AGER, ADAMTS1, MEGF9, ENTPD5, CSRP3, GSR, CRX, HNRNPK, BTN2A1, EPCAM, NPHS2, BTN3A2, GHRL, ICAM1, PNPT1, GRP, REG3A, PAM, CD69, TCN2, TNFRSF14, SCGB3A2, PRSS2, DDX39A, PTN, RCOR1, FGF16, UNC5D, CEACAM6, CHRDL2, RNF149, MYBPC2, SYTL4, ENTR1, CFH, TANK, ANXA2, ATRN, ENPP5, CCL22, PRG3, CFHR2, CELSR2, MBL2, DAND5, C1RL, FGF6, CTSO, CHI3L1, C6orf58, EPHA1, IL36G, FABP4, NCF2, RANBP1, CTSB, C1orf56, NOP56, CCL24, ISM1, FSTL3, CEP170, SERPINE1, GP5, LPL, REG1B, TRAF3, IL31, RALB, SUMF1, HSPB1, CCN2, LGALS1, MANF, APOA4, MAP2K6, NEDD9, TNFSF8, PCSK9, VEGFA, STX8, LILRB2, TNFSF12, ANGPTL4, NCR1, APOE, OLR1, ITGA2, PTRHD1, CTSC, PTPN9, SRPX, NIT1, CLEC7A, MFAP3, QDPR, CCL27, NUMB, CLEC4A, MYOM3, PRG2, CD70, EPO, CD2AP, BCL2L15, TXN, IL5, TIMP2, FSHB, ATP1B3, ASAH1, DTD1, AGXT, CD58, HPSE, C1S, PEAR1, VTI1A, ASRGL1, PLG, LGALS3BP, SUSD1, IL11, TNFRSF4, IL6ST, PGLYRP4, NRTN, ITGB1BP2, GET3, CD80, CLUL1, ADAM23, UBE2Z, FGF2, SLITRK6, FBP1, CNPY2, EDIL3, TFF3, ECHS1, LEPR, CA13, NUP50, TRPV3, MYDGF, SCRN1, GSTA1, SPINK2, ATP5IF1, EDN1, SPP1, ITPA, TIE1, COL5A1, TNFRSF11B, NPPB, AOC1, ADAMTSL2, C7, PMM2, BPIFB2, MDH1, IGDCC4, CD2, TNFSF11, FGF5, SMPDL3A, ADH1B, SIRPA, TYRP1, CD59, CCL25, CD46, PTPN6, NOTCH2, CCL17, DMD, CTSE, WNT9A, MST1, PRSS8, EIF5, IGSF21, ADGRF5, PDE5A, TALDO1, CASQ2, SNU13, HSPA1A, CPB2, ANGPTL2, SNAP23, ASGR2, ARL2BP, IL4R, ANGPT1, DNER, S100A11, ERBB3, LMOD1, PTPRZ1, CELA3A, IL6, PARP1, CKB, GATD3, GNPDA1, SEMA3F, NCK2, AOC3, MMP1, LACTB2, RELB, TSPAN15, ENPP7, ANXA11, PON2, MPHOSPH8, S100A13, PZP, SEMA6C, ABO, FCN2, MCFD2, IKBKG, GPNMB, NPPC, PPP1R9B, CFP, CDA, NEDD4L, PRDX2, EGFR, IL17D, PIKFYVE, SEMA3G, PSPN, CD40LG, PI16, SERPINA6, COL1A1, PTPRS, ELN, GCLM, PAGR1, CXCL16, LRP11, MKI67, ITIH3, CPTP, ACY1, SH2D1A, CKAP4, RIDA, LIFR, RNASE10, PENK, PTPRM, COX6B1, IL12RB1, MAMDC2, ADAMTS4, NOTCH3, COL3A1, PTH1R, BOC, CXADR, TPSAB1, AMY2B, IL18BP, PRTN3, LILRB1, RPS10, GGCT, EXOSC10, PRAP1, EEF1D, VAMP5, DDA1, LECT2, ACOX1, TGFBR3, BPIFA2, FCGR3B, PROS1, LRG1, PTPRB, CD4, CBLIF, SDC1, CSF2RB, BRDT, C9, TIMP1, ADA, REN, FAS, NELL2, GRHPR, FLT3LG, AGRP, APOF, CR2, UBQLN3, CCL18, KLRD1, GZMH, ADAMTSL4, DGKZ, RPL14, OPLAH, CSNK1D, LZTFL1, CRHR1, IL2, AHNAK2, CSF3, KYAT1, LTBP2, FABP2, PDIA4, CD276, ACTA2, NAGK, HYOU1, ACP5, ICAM4, ZCCHC8, GCHFR, DUOX2, ALDH3A1, CTBS, EIF2AK3, CTSH, SEC31A, CA4, CLU, ABCA2, HIF1A, COL18A1, CHAD, TBCA, RAB39B, SIT1, CTRC, ITGB2, ADAMTS16, GDF15, TERF1, DPP4, FGL1, MOCS2, C1QTNF9, STK4, FADD, C1QTNF5, CD84, CD5L, NXPH3, EIF4E, ABRAXAS2, HMOX1, CHGA, MXRA8, ACE, AZU1, NTF3, HLA-DRA, SSC5D, FABP3, ACYP1, PLXNA4, INSR, HEXIM1, MGMT, AIF1L, KLRF1, GALNT5, CRYBB1, BACH1, AGRN, PDGFB, FXYD5, MERTK, GSN, PKD2, PKD1, LGALS4, IL33R, PPIF, TPM3, VSTM2L, LAMB1, SPART, SSC4D, IFNW1, AK1, RAB33A, CDON, RNASET2, CD22, FAM20A, TCTN3, ST8SIA1, CCNE1, CPA4, CCER2, B2M, TCL1B, MAPK9, CA1, HCLS1, DNAJA2, TIPE2, ENAH, SIRT1, CYTL1, LAMA1, PMCH, TGFB1, ICAM5, DTYMK, MATN2, BCAT1, BCHE, DAPK2, ACAN, UBXN1, TSPYL1, CD93, AHCY, GMPR2, ADGRD1, SERPINA3, MYOM2, CCDC80, CCL15, CDSN, KIT, NPC2, NFAT5, IL10RB
